Paper: PMC10756545 (part 4 of 5)
Gene lists read by software from the paper's tables and supplementary files (Rummagene). Names were converted to human gene symbols, whatever the organism studied; row order is not kept.

Column: pone.0296454.s002.xlsx-8_Normal_premalignant_modules-N3
Genes (156): SBNO2, LNX2, SLC1A1, SERPINB9, KCNK1, ARL5B, NR1D1, SLC13A5, MAP2K3, KLHL25, SOCS3, MYC, CYP21A2, TJP2, FRMD6, MT1H, BCL6, IL4R, SLC39A14, ICAM1, PELI1, ELF3, RIPK4, ATR, PLSCR1, CD274, ORM1, TNFRSF10D, NDST1, G0S2, SPSB1, TGFB3, BLNK, OSMR, PLK2, RALGDS, TRIM15, TNFSF14, NCOA7, HS3ST3B1, SLC20A1, SDC4, LDLR, HILPDA, TRIM40, TMPRSS2, GSKIP, MT1M, GLRX, IL15RA, CHI3L1, B4GALT5, BHLHE40, IRAK2, MBNL2, RAB20, ADM, SAA4, ALDH1A2, MYBPH, RND1, KLF10, RRS1, AGTR1, DHODH, ITPKC, DDX21, RPRD1B, SPRY2, SOWAHC, SERPINA3, ABLIM3, CDKN1A, SGMS2, PIM1, BAG3, SEMA4B, ADAM19, RND3, H6PD, AVPR1A, TRIM35, CSRNP1, LMNB1, C2CD4A, SOCS1, PPRC1, CDC7, FOSL2, RHOB, MT1F, KRT18, ZFP36, FNDC4, BMAL2, ABLIM1, PHC2, PVR, YPEL2, ADRB2, MT1X, SPAG5, MAP3K8, CASP4, RASGEF1B, MT2A, PLIN5, DUSP6, SERTAD1, MT1A, CDC37L1, MT1G, PLIN4, UNC5CL, LIMK2, EPHA2, IL1RN, HIVEP1, HES1, SERPINB1, TPST1, NAMPT, MIDN, TSC22D1, WWC1, RANGAP1, ZNF367, IRF1, CCDC71L, DTX4, ZC3H12A, TIFA, MCL1, LONRF3, CXCL2, ODC1, SERPINE1, SGK1, NFIL3, APCS, PPP4R4, C9, GADD45B, ZBTB21, BCL3, TRAM2, PIM3, MT1E, ORM2, PNRC1, CPN1, NFKBIZ, TNFRSF12A, PHLDA1, SLC35C1, KIAA0040

Column: pone.0296454.s002.xlsx-8_Normal_premalignant_modules-N4
Genes (69): MELK, MCM4, CDK1, CCNB1, TROAP, NUF2, CENPE, RRM2, UBE2C, STMN1, BIRC5, B2M, PBK, TPD52, ZWINT, BUB1B, LAMP2, CDKN3, KIF20A, NUSAP1, EXO1, TOP2A, ARHGAP11A, RAD51AP1, PRC1, TPX2, CDC25C, NEK2, KIF23, HMMR, E2F8, UBE2T, HJURP, KNTC1, TTK, CDC6, ASPM, SKA1, DLGAP5, ASF1B, CENPF, NCAPG, CDC20, DEPDC1, TRIM31, SMC4, ECT2, KIF4A, DTL, SPC24, MCM6, CKAP2L, NCAPH, PLAC8, FAM111B, CKAP2, BUB1, PTTG1, ANLN, ATAD2, CCNB2, KIFC1, NDC80, MND1, CDCA8, GINS1, CCNA2, MKI67, RACGAP1

Column: pone.0296454.s002.xlsx-8_Normal_premalignant_modules-N5
Genes (272): IER2, HAMP, OAS1, AMOTL1, MAB21L3, SLC17A9, OCLN, GABARAPL1, EPDR1, CCL25, ATF5, STEAP2, LRRC20, RGS9, STOM, CYFIP2, PAPPA2, GOLT1A, RDH10, SUSD4, SLC12A8, MOGAT3, TMEM45B, LURAP1L, MXD1, SHROOM1, VMP1, SLC6A12, MX2, RTP3, ETV7, RGMB, SIPA1L2, TK1, HSPA5, AKR1C2, CPD, ARHGAP36, SLC3A1, OAS3, HTRA1, EFNA1, NPY1R, CPED1, SSX1, DES, MAFA, HYOU1, RTP4, CYP2D6, UBE2L6, CLTCL1, XPNPEP2, IFFO2, CCL3, FOXP3, IL33, PLS3, SLC2A9, IFIH1, IFIT1, ULK4, DCPS, CTH, SELE, SPIC, AJUBA, MORC4, DCAF4L2, ANXA6, KLHL23, GABBR2, HSPA1A, IFNGR1, DNAJB11, BST2, DNAJB1, TIPARP, PPP1R3G, FADS1, APOC2, GRAMD4, OASL, FADS2, SLC27A4, ZBTB33, MYEOV, AURKA, ACKR3, ELOVL2, CYP4F22, RASL11A, IL36R, TMEM123, APOA4, AVPI1, ABCC3, S100P, MX1, IFIT3, SLC26A3, GPT2, FCGR2B, SCARB1, VEGFA, IGFBP2, GTF3C6, PLEK2, RSAD2, ERBB3, EGR2, SIGLEC11, HERC6, TMEM45A, MFSD2A, SPIRE1, ACKR2, HSP90AA1, PSME2, P4HB, TRIB3, MAGEA1, GK, SCD, MANF, OR2A7, GPR37, GBP1, P2RY12, ARL14, CD83, CCDC167, TNC, SERPINA1, FREM2, ACADVL, CALR, LCN2, ACE2, DDX60, SAMD9L, PPIB, LEAP2, CCL4, HSPA1B, KCNJ8, THNSL2, AKAP12, CENPQ, PON2, PALM3, FCAMR, CREM, IL2RA, PRAMEF10, TXN, AMN, TOB1, PDIA4, VBP1, JUN, MRC1, CMPK2, PRSS3, ERBB2, FGF23, ENC1, IFI44L, OAS2, MBL2, CDHR5, UPP2, TMPO, SPTSSA, TMEM106C, DDTL, IFI6, SIAH2, UBXN10, FABP1, USP18, PTGS2, NRG1, CRIPTO, ADAP2, HTATIP2, SERPINA11, IFI35, ATF3, IFIT2, SLC51A, CD36, RRAGD, DBH, SIGLEC14, GREM1, CD99L2, SPINK1, HSPA4L, EFHD1, FNDC9, AKR1C3, NR4A2, NUDT8, MYOM1, STAT1, ASL, ITGAD, MUC13, HLA-DQA2, SNRNP70, CALCA, HERC5, IL1B, NFKBIA, LRCOL1, CA5A, PTGFR, TDRD15, CLDN2, PTX3, SIK1, SYT7, ABCB4, DACT2, BCL2A1, PLIN2, PEG3, LOXL4, TMEM154, IFITM1, HPS5, UGT1A6, CHAC1, CPT1A, HSPH1, DEFA3, INSIG1, SAMD9, XAF1, PARP12, ADAMTSL3, PLA2G2A, FLRT3, SLC51B, HSP90B1, SACK1G, PRKCE, DKK4, CXCL14, SMPX, ARHGEF5, PPP1R3B, EPSTI1, GDA, TMT1B, IFI44, IL17RB, EGR1, SDS, SLC25A25, GLUD2, TGDS, TUBB2A, FOS, TCEA2, EPO, STEAP1, FNDC5, MAGEA6, IFI27, INHBE

Column: pone.0296454.s002.xlsx-8_Normal_premalignant_modules-N6
Genes (141): WIPF1, AOAH, CCR2, CD3D, ZEB2, GYPC, HCLS1, FXYD5, GIMAP7, CD74, SEL1L3, S100A4, GMFG, CD96, ADAM28, SELPLG, PIK3CG, HLA-DPB1, SPOCK2, CLEC2D, DOCK10, TNFAIP8, ARHGDIB, PTPRCAP, GPR65, LTB, CHST11, DOCK11, GZMK, GZMA, HLA-DRA, ZAP70, KLRB1, CD84, DEF6, MS4A1, TMC8, CLEC10A, INPP5D, RAC2, CD226, ITGA4, ATP2A3, CELF2, CCL5, IFI27L2, TACC3, CD6, LSP1, ARHGAP4, PREX1, SASH3, ARHGAP15, HLA-DOA, JAK3, APOBEC3C, HLA-DRB1, BTN3A1, PLCB2, RASGRP1, GPR171, MYO1F, ALOX5, STK39, CD27, GBP5, CYTIP, KCNA3, CD3E, THEMIS, GIMAP4, GPSM3, STK17B, GZMH, PIK3CD, CCR5, SAMHD1, SH2D1A, FERMT3, RGS19, CD5, HLA-DMA, CST7, PIK3IP1, P2RY10, EVI2B, IQGAP1, DOCK2, RCSD1, GPR174, TRAT1, LCP2, CD8A, HLA-DPA1, CORO1A, LCK, RUNX3, MAFB, ITK, SYK, LIMD2, CXCR6, DOCK8, IL10RA, SLAMF7, IL7R, OSBPL3, ETS1, IKZF3, PRF1, SLA, PTPN22, SLAMF6, IL2RG, ARHGAP30, GZMM, CD53, LAX1, NKG7, CD8B, TBC1D10C, BIN2, TMC6, CD2, CD48, PARP8, SLAMF8, RGS10, IKZF1, GIMAP5, PYHIN1, PTPRC, EVI2A, EMB, SLFN12L, TAGAP, ITM2A, DGKA, ARHGAP25, TNFSF8, IL2RB

Column: pone.0296454.s002.xlsx-8_Normal_premalignant_modules-N7
Genes (248): SIGLEC1, THBD, RNASEH2A, CCDC68, AXL, AKR1B10, SREBF1, LCP1, AIF1, CXCL11, MYO7B, FCER1G, LAPTM5, P2RY13, NFKB2, RGL1, MAGED1, DAAM2, LGALS3, SECTM1, MS4A7, C1QB, CLCF1, NOL3, HCST, LRRC25, PRKAA2, BAK1, PLTP, DEFB1, APOL3, S100A10, FOXQ1, NMB, DSG2, TXNIP, HLA-DMB, STC1, TREM2, GAS6, TYMS, FPR3, KCNK5, CCL24, DOK2, VSIG10, NCEH1, HBEGF, RNF213, HMGN1, ALDOA, COLEC10, ICA1, LY86, SPI1, LGALS1, GPNMB, EGLN3, ME1, NUCB2, DDIT4, CDKN2B, NFATC2, CLEC2B, PAQR4, LILRB1, SSR2, TM4SF4, TGFBI, FLT1, C3AR1, ITGB5, PEG10, BASP1, ENPP2, COXFA4L3, CXCL9, MS4A4E, CNPY3, PPT1, SFN, BIRC3, SSBP3, NUAK2, GNA13, ONECUT1, CCL18, VAMP5, FAT1, CSTB, IQGAP3, ACSL4, FAM169A, PFKFB3, CLEC12A, APBB3, NEBL, GRN, MBOAT4, RELB, VSIG4, SRGN, XCL2, PTPRU, BCL2L1, ZNF331, SIRAL2, NCKAP1L, PYCARD, ACP5, GOLM1, COTL1, CSF1R, TMEM139, PCOLCE, LAIR1, LILRB5, FABP3, NCF4, CHML, MVP, CYBB, FOLR2, HSPA6, UGT2B11, MSN, BLVRA, MYH4, SULF2, HK3, C1QC, CD1D, CENPW, ARG2, PTGFRN, C1QA, MPEG1, RAB3B, TGM3, HLA-E, IRS1, CFD, YBX3, PSME1, EEF1A2, PLA2G7, DTYMK, C1orf162, VIPR1, CPVL, SKA2, STX11, ASCC3, SLC38A1, LST1, MAT2A, AURKB, MS4A6A, MSR1, GNB4, APOLD1, DBNDD1, FABP5, HKDC1, SHC1, SUB1, HIF1A, CPE, GPR34, DIO2, SDC3, TYROBP, SYPL1, ITGB2, CD163, CLC, SLC2A3, SLC9A9, VNN2, HLA-DRB5, MYCN, GPX3, SLC17A4, KCNE4, CCL8, VCAM1, TP53I3, COL4A3, CLDN7, SERINC2, MEP1A, CXCL10, PDZK1IP1, CD59, OLR1, WASF3, ATP6AP1, EPS8L3, CD52, RPS27, CTSC, MCM3, LIFR, HMGN2, CD5L, KRT23, CTSS, TRNP1, RAMP1, HS6ST1, FUT6, AKR1B1, C11orf96, SLC22A15, KDELR3, IGSF6, ARHGEF40, CD180, TIMP1, DCDC2, PRAMEF4, ADRA1B, UBD, SULT1C2, GOLGA8A, ADORA3, NR4A3, PLEK, RBM3, IL1R1, PIGR, PFN2, LIPA, CMKLR1, FCGR3A, PKIB, FEN1, CD300A, GSTA4, CD72, RBPMS, MS4A4A, RFC4, SAMSN1, TFPI2, GNB5, ITGB1, SH3BGRL3

Column: pone.0296454.s002.xlsx-8_Normal_premalignant_modules-N8
Genes (919): TES, MYLIP, SNCG, FHL1, PTPRS, ZFPM2, LAMA3, PTN, VTCN1, ACLY, LPAR1, MFSD6, ARSJ, SCN7A, PDLIM3, OMD, PPP1R9B, POU2AF1, CACNA2D1, SEMA3B, DPYSL2, SGCB, SNRPA, TAX1BP3, DEPDC1B, VIM, CBLB, MACC1, LBH, ADAMTS1, WFDC2, PLP2, FKBP10, GPX7, AHNAK, CDC42SE1, NQO1, IRF4, MSRB3, MNDA, MTMR11, TPSAB1, KCNJ16, MARVELD1, RHOQ, RHOBTB1, ANXA2, NHSL3, SLFN11, TPM2, LRP10, MYO1C, CLEC11A, CDKN1C, SYNPO, FGF14, OGFRL1, SULT1C4, COL10A1, CLSTN2, PACS1, LAMB3, RCAN2, ITGA6, ST14, AEBP1, OR2I1, COL6A1, PER1, NCK2, MARCKSL1, PSIP1, FYN, DUSP2, RNASE1, GBP4, MZB1, ADAM9, PPP1R16B, PTPN13, S100A11, CRIM1, SFXN3, CDH19, ANKRD36, FGF7, PLAT, PLA2R1, NTS, CAV1, EVC, MMP15, FMO2, TIMP3, SYNE2, EVA1C, ITGAX, NYNRIN, EPHB6, HLA-B, PELI2, CDC50B, TWSG1, SLC1A7, STMN2, SERPINH1, FBLN5, SPRY1, MAP1B, MCM7, ZG16B, MTHFD1L, ITGA9, PRSS23, SMOC2, ITGA5, RGS1, LDHB, PLXNC1, KIF12, NCAPD2, MYBL2, PDGFA, NAP1L1, PSMB9, LRIG3, ITGBL1, TINAGL1, GATA6, ASNS, LRRC32, ANXA5, RAB25, NR2F2, USH1C, FAM171A1, RBMS3, TPSB2, NOTCH3, DACT1, LMOD1, HLA-A, PRDM1, LY96, FABP4, SLC1A3, RASSF3, TESC, ESM1, DSE, RAB8B, HES4, SPON1, PKN1, MRC2, PRELP, KCNS3, MMP9, SVEP1, TMEM100, ESRP1, PODXL, MFAP4, ACIN1, ITGA3, MICALL2, SLFN13, LAMB2, TTYH3, ATP8B2, TNFAIP2, SLIT2, LOXL2, ETV4, MARCKS, SELL, NCF2, MAP2, LIPH, SYT13, SIGLEC7, CIITA, LGALS2, PDE1A, PRKG1, INF2, THBS1, ANXA1, SSTR2, SGCE, SLC6A19, DNAJB4, KRTCAP3, TMSB4X, ACTG1, BACE2, PLEKHH2, TMEM51, SLC12A2, SLC25A24, PDGFD, LMCD1, MYH9, ABCG1, MYO1D, TSPAN3, KANK2, LASP1, ZFP62, TIMP2, VCL, GPC3, HAND2, FLNA, WLS, CLDN11, SBF1, ARHGAP18, GLIPR2, S100A14, SH3RF1, MRAS, PLXDC2, FAM25C, RAB34, ACTB, CNN2, RBMS2, CCDC14, PCDH9, TRIM22, CLDN10, PAM, HSH2D, TUBB, PDGFRA, ACCS, NPC2, CTLA4, CD93, SYTL3, LAMA2, ELN, TSPYL2, SH3YL1, SLC44A2, YWHAZ, DKK3, GALNT18, LAMC2, TRIM21, MYOF, TMEM98, COL16A1, NR4A1, GNAZ, NRP1, PTMA, BCAT1, HMGN4, ANXA3, SLCO2A1, PLCB1, AGRN, HGF, CLDN4, ZBTB4, FGFR1, CCL26, BMF, SYTL2, DERL3, PYGB, CTSH, PKDCC, PLVAP, PNMA1, MAML2, DPYSL3, TGFB2, CD1C, CAPG, RASA3, DPT, LAD1, SLC26A2, ARHGEF2, CD86, STAB1, TMEM204, LITAF, HSPB8, TMED9, RNF122, NGFR, CSF1, SGCA, RCN3, TOB2, SCRN1, NOTCH1, PEAR1, EZR, CLIC1, BAMBI, CYBRD1, SH3BGRL, PLEKHO2, PRSS8, IL22RA1, FBN1, PDE4D, SUSD2, NDN, EFEMP2, FGD6, VEGFC, MMRN1, MAMDC2, CXCL1, ABCA2, TUBA1B, PIM2, PMP22, COL14A1, MCM5, CCDC134, CSNK1E, FZD1, KHNYN, ARL4C, PHLDB1, RGS2, GAS1, TYMP, SLC6A11, GPC6, KCTD12, AP1M2, MYO15B, EMILIN1, THY1, COL4A2, POF1B, BICC1, SPARCL1, COXFA4L2, VSIG2, IGFBP6, GPRIN3, CA9, FAM180A, TPM1, GBP2, BGN, ANKRD1, CBX6, JAG1, TMEM87B, CHST15, CHST3, ANKS1A, SYNJ2, BMP5, FCGR1A, SFRP1, SF3A2, ALLC, PTTG1IP, NPR3, RERG, TRAF2, COL4A4, STMN3, DDB2, ICOS, HLA-F, SLC22A17, LAMC3, PROCR, HLA-DQA1, GABRE, VAT1, TAPBP, SH2D2A, BATF, TSPYL5, KLF13, LOX, GDI1, PMEPA1, TMSB10, ADAM23, PKM, TINF2, BMP2, CDH11, SERPINE2, HM13, ADAMTS2, IL34, CLIC6, PARP6, ABCD1, GPRASP1, LTBP1, CD79A, PDE3A, CCL17, IGF2BP2, ADAMTSL2, SPP1, CXCR4, COL5A1, TSPAN15, CLMP, CYP1B1, COL12A1, BEX2, CKAP4, DKK1, LAIR2, F2R, CSRP1, CXCL6, HSPG2, FHL3, SELP, PRR15L, CNN1, GSTP1, CLEC14A, ISYNA1, C1QTNF1, EDN1, ANGPTL1, TFF3, CREB3L2, MYL9, RBP7, SACK1H, NAV3, CALCRL, CDC42EP5, ACTA2, ITGB8, GJA1, UBE2Q2, HMGA1, RAB31, PXDN, GRAMD1B, UGCG, GPR183, MAPK13, CD69, SLC25A36, EPCAM, SCGN, MEGF6, LTBP2, NALCN, NDRG1, MUC6, HLA-DQB2, CHRDL1, SORT1, ASAP1, PLEC, FGR, ITGB4, ATP1A1, TMEM54, EVL, PLXND1, SCD5, CCR4, KRT19, MXRA7, MFGE8, NBEA, HSPA2, MRAP2, SNRPB, CCND3, SNAI2, RRAD, FRZB, NEXN, TMED3, EPHA3, NFASC, BEX1, EDIL3, CRISPLD2, TNFAIP3, SYTL5, SYT11, DDR2, ZYX, SOD3, PODN, CYGB, CAPN6, CDC25B, GRB7, FCER1A, COL6A2, ITM2C, CD163L1, AQP1, ELOVL7, ADAMDEC1, PCDH18, MCAM, MMP7, TAGLN, PTP4A3, CFTR, CXCL16, SLC7A1, CDC42EP3, PAG1, MPZL1, PAFAH1B3, PDP1, KLHL6, ANXA13, ANKS1B, SPARC, SLFN5, TCEAL3, CD81, WFS1, FHL2, SEMA6D, RRAS, GDF2, ST6GALNAC4, COL6A3, FAM50A, ADAMTS10, IGFBP5, CYS1, COL5A2, FAM163B, SAP30, CCDC80, NIPAL2, PABPN1, ARHGEF16, CKB, THEMIS2, CLIP2, RASSF9, TUBA1A, BCAM, SMAD7, TMC4, CPXM2, LAMA5, GLS, ID4, SPINT1, HMCN1, QSOX1, FGL2, ISLR, CCND2, PEA15, MICAL1, PLCG1, TANC1, SLC9D1, SLC44A3, PRRC2A, RHNO1, NRM, AKT3, IER5, ALOX5AP, SIGLEC8, SLC34A2, PTGER4, SLC12A7, DNMT1, ANKRD36C, ENDOD1, SPNS2, ANGPTL2, ADAMTS12, IRAK1, EFEMP1, TNS1, OLFML1, SULF1, HK1, CHD3, COL4A5, PARM1, ANXA4, CCDC3, SOX9, PROM1, NPNT, MXRA5, WWTR1, IRAK3, ATP1B3, FZD6, AKAP7, NCAPH2, ARRDC2, FOXF1, COL3A1, CCDC146, CALM3, TACC1, LDB1, GBP3, CDH24, PAPSS1, CAP2, TRAF1, FMOD, SFRP5, PRNP, PFKP, RFX5, ENTPD6, ZFP36L2, TPPP3, TCEAL8, TNFRSF19, CD34, PKHD1, ANK3, GSTM3, FBLN2, TC2N, MYL12A, KIF2C, ARRB1, LRRC1, F3, TPM4, EPPK1, CYTH3, BAX, FAM43A, S100A6, GPR176, COL1A1, SLC1A5, S1PR3, CREB5, MYH11, PRKCD, RGS5, PDGFRB, PIEZO2, NABP2, UPK3A, PAQR5, RNASE6, LUM, ECM1, FILIP1L, MOXD1, CRYAB, CAPN2, HMGB2, OLFML3, CITED2, SYNPO2, GSN, ABCC4, STEAP4, SRPX, KCNAB2, SESN3, RASEF, CCDC102B, TMEM156, CETN2, KCNJ15, ATN1, BCL2, HNF1B, IFI16, SRPX2, FLRT2, PTGIR, CPA3, CD44, TAP1, GALNT15, NEURL1B, MNS1, CCL19, NES, PALLD, GZMB, CASP1, TNFRSF11B, KLF5, TRIB2, NEDD9, CD109, LXN, PAMR1, AMOTL2, S100A13, ARHGEF17, YWHAH, PTH1R, ITPRIP, GPRC5B, PPARD, PAPLN, ZNF83, SLC6A8, RAB11B, SFRP4, PLAC9, COLEC11, MAB21L2, MYH14, IGSF3, CLEC7A, VWF, PIEZO1, EMP3, ARVCF, IFT57, EDNRB, PTGIS, CCL21, AOC3, VCAN, ITGA2, SPINT2, SAMD1, C12orf75, EHD2, FGFR2, AKNA, LPAR6, C16orf54, HLA-DQB1, LIMA1, BAIAP2L2, RUSC2, ABHD4, HEYL, ZNF844, DLL1, FCN1, CCBE1, DTNA, MYO10, SLC5A1, TNFRSF1B, FCGR2A, THBS2, TNRC18, MYH10, RAB11FIP1, TUBA4A, PKD2, GPC4, TRIM47, GABRP, ST6GAL2, MYRF, DCN, TSC22D3, CH25H, CTSK, AP1G2, CLSTN1, RBP1, RASSF4, GGT5, RGS4, CNTFR, LTBP4, TNFSF13B, B3GNT5, ASPN, INMT, CCR7, CTSG, SAE1, MMP2, TMEM47, IGFBP7, CLIP4, SPAG4, COL1A2, SPATA18, SOX4, COL15A1, GAL3ST1, APLNR, CDH6, TUSC3, NR2F1, MTHFD2, CXCL12, ARID5B, NFKBIE, IL18, LAMA4, LENG8, KLF2, SAMD11, MXRA8, TNFRSF21, UNC5B, LAMC1, BTG2, FSTL3, ITGAV, CSGALNACT1, TACSTD2, ABCC1, CHST4, FAM3B, ENPP5, PLLP, SEMA3C, TCF4, ADAMTS13, TIPE3, EHF, SCTR, CARD16, LYZ, ERV3-1, FBLIM1, RPL39L, PAPPA, C1orf198, PLN, ACTN4, SEMA3G, TCF19, CDKN2C, SEZ6L2, TEKTIP1, RAPGEF5, CTSW, RFTN1, DDR1, GPM6A, SPTAN1, ECSCR, TGFA, PLA2G4C, MMP14, COL4A1, PLA2G5, RASSF2, SERPINI1, FSTL1, PLCXD3, PHLDA3, FIBIN, MGP, CD38, TNXB, TMPRSS3, GEM, LRAT, LIG1, GMNN, GRK5, RARRES1, C7, CTDSPL, IGLL5, B3GNT3, ARMCX1, ENAH, PLAU, F13A1, RSPO3, UCP2, PTGDS, MDK, MAGED2, ENG, ATP13A4, COX7A1, CTHRC1, GUCY1A2, PTGER2, NEO1, SDCBP2, FBLN1, PLOD3, LOXL1, BEX4, ZMAT3, KRT7, C1orf210, GCNT4, SNAP25, TGFB1, JDP2, IGFBP3, LAMB1, ROBO1, PDE4B, EEIG2, NEB, ARMCX3, ANTXR1

Column: pone.0296454.s002.xlsx-8_Normal_premalignant_modules-N9
Genes (70): FGF19, DUSP1, ADAM15, CHSY1, FOSB, SLC35B2, PLAUR, TGIF1, NUDT14, MASP1, NABP1, HAS2, ADRA2B, PPP1R14B, GABRB3, PIGT, JUND, CCL2, MMP19, SPHK1, UBE2S, IL33R, ADAMTS9, ABRACL, CHST9, CSF3R, MMD, RHBDD2, NCR3LG1, TM4SF1, B3GAT3, TLR2, FOSL1, GFPT2, TUBB6, ADAMTS4, LMNA, ARPC1B, KLF6, KLF4, LIF, PLK3, RGCC, KDM6B, ABCB1, NPTX2, PPP1R15A, CAPNS1, VWA1, DNAH11, SIGLEC12, CD2BP2, RHOC, CFL1, CD9, CD151, SNAI1, TOX3, MYADM, PITPNM1, PHPT1, MAFF, PPP1R18, IL6, PPP1CA, EMP1, ELOVL1, SLC39A1, VASP, NHERF1

Column: pone.0296454.s002.xlsx-8_Normal_premalignant_modules-N10
Genes (278): IRF2BPL, ELFN1, LSM4, HHIP, RPL35, OSGIN1, FAM167B, FBXO2, IGFALS, MAP1LC3A, RARA, F2RL1, HGFAC, NECAB3, CRIP2, SLC45A3, BDKRB2, APOC3, FLYWCH2, MXD4, FASN, SDF2L1, CDC42EP4, NEDD8, ICAM3, IL32, PSMB5, ARID5A, IRF7, CTSA, DUSP5, EEPD1, HDHD3, TMPRSS6, DHCR7, AGXT, SERPINF2, SLC38A3, KIF22, TM4SF5, GSTT1, AIP, HBA1, BCAR1, GPT, TM7SF2, TCIRG1, PEX39, GAA, SLC2A4RG, CLUH, CDK2AP2, NOTUM, C5AR1, DHRS7, DGAT1, DYNLL1, SLC67A1, CKMT2, RPS26, SLC10A3, ID1, CRYAA, RASD1, NAGS, CKS2, CDHR2, KRT8, KLF15, F10, PLIN3, UNC93A, PSPH, PALMD, SIVA1, SLC16A7, ISG15, TUBG1, ITPK1, LY6E, PLD3, TSPAN8, ASGR1, FPR1, SNTA1, CIDEC, CYP51A1, TSC22D4, RPL18A, SLC29A1, SLC2A12, RGS16, RAMP3, WDR13, RALY, CBX4, UGT2A3, RNF187, UNC93B1, LGALS3BP, ARMC6, CNTN3, OXT, C12orf57, PYROXD2, COX6A2, PCNA, IFITM2, FAM50B, GCGR, TWF2, MOSPD3, SH3RF2, GPC1, ACSM1, PCP4L1, NAB2, PTMS, DGCR2, KIFC3, ACKR5, IFITM3, HMOX1, ENPP7, SUSD3, TRPV4, CCL15, NUPR1, HYAL2, CCND1, SIRPA, EPHA1, GNB2, PCSK9, CRELD2, RBP4, TAGLN2, RPLP2, SPON2, CLDN15, SDSL, FLOT2, MED16, SLC16A13, F12, GJA4, SLC39A5, SMG5, SSR4, BCL2L10, GADD45G, S1PR2, UBALD2, SLC39A7, ATP6V0E2, GUCA2B, CCR1, PLEKHF1, ATOH8, SHBG, GPRC5C, YPEL3, OLFM2, MMP12, GCHFR, ID3, ALDH1B1, SHISA5, ZBTB7B, TSPAN4, PRAP1, RPL39, DDAH2, CDH1, HSD17B2, ARHGDIA, CBR1, WDR76, SDC1, LGALS4, LAPTM4B, HBA2, PHLDA2, DDT, FDXR, EMC9, HSD3B7, RHOD, BOK, GAPDH, CLEC3B, TIAM1, NAT8, HCFC1R1, VASN, CITED4, SLC27A3, HBB, CX3CL1, BCAT2, EVA1B, SQSTM1, RGS14, BHLHA15, IER5L, METRNL, ANGPTL6, GGT1, CYSTM1, EMD, PLXNB2, MCM2, MEA1, NDUFA1, PROC, ATP6V1F, ZBTB16, EFHD2, TP53BP2, RHOG, EHD4, TNFRSF14, BCL2L12, LILRA5, ENO1, CDC42EP1, IER3, PPDPF, TSTD1, HLA-C, ANGPTL4, RPS28, DSN1, FTH1, GDF15, GPX2, BMP10, MAMDC4, UBL4A, DAD1, RAP1GAP, LAGE3, FGFR3, MT-CO3, TUBB4B, PRODH2, EFNB1, MVK, USP35, CYP3A7, PEMT, FSCN1, NFKBIL1, PTPRF, A2M, TREH, UHRF1, ASPG, TBX3, COL5A3, HELZ2, TSKU, DOK4, RPL28, SEC11C, RAC3, DAPK3, ALPK3, PM20D2, EXOC3L4, MKNK2, FUOM, MID1IP1, E2F1, COMT, GLUL, CEBPD, RPL8

Column: pone.0296454.s002.xlsx-8_Normal_premalignant_modules-N11
Genes (181): NCLN, ZNF358, TMEM161A, CST3, NUBP2, HMG20B, LMAN2, COL18A1, NHP2, CRB3, CDC34, DNPH1, THEM6, NDUFA3, COX5B, MACROD1, AKR7A3, NHERF2, TMEM115, NR2F6, POLR2I, GSDMD, ZNF524, GADD45GIP1, MRPL34, CSNK1G2, UBXN6, NME3, ZNF787, ACBD4, NDUFS7, EPS8L2, NUDT22, SIGIRR, TMEM82, YIPF2, YIF1B, NPW, DGCR6L, RPL36, SSBP4, ISOC2, CCDC124, NR1H2, FKBP8, MRPL28, TMEM205, NOXA1, RASSF7, OPLAH, ESPN, LRP3, CYB5R3, SLC75A1, SLC26A1, EMC10, ROMO1, BTBD2, EIF4EBP3, EGFL7, RHOT2, PARP10, NDUFS8, ABHD8, POP7, SHC2, CIMAP1B, CORO1B, CHST13, MRPS34, DPM3, ZNHIT2, SLC33A2, TSPO, GALK1, S100A16, SLC25A10, CDC37, SYNGR2, RPS2, EPN1, SLC39A13, POLR2L, TRABD, TMUB1, YIF1A, RABAC1, PGLS, RPS15, GPX1, C8orf82, LSM7, HSPB1, CHLSN, FAM3A, AGPAT2, LSR, REEP6, ARSA, EXOSC4, TRAPPC6A, GIPC1, NINJ1, WDR18, GAMT, CCDC85B, TRMT61A, OGFR, SCRIB, FBXW5, SLC38A10, FASTK, TRIP6, CLDN3, RNH1, SLC25A47, ZDHHC12, LMF2, MBD3, TMEM259, FGFR4, MPG, MRPL12, C8G, GPAA1, CYBA, COX8A, NDUFS6, NACC1, BAD, LYPLA2, SDHAF1, JOSD2, TIMM13, RPL18, VMO1, POLR2E, NDUFB7, SCAND1, PPP1R16A, TSR3, MZT2B, SLC4A2, ADRM1, ERF, NT5C, TMEM160, MRPL41, BSG, SPATA2L, PEX11G, MRPS12, MZT2A, LDHD, GUK1, GLTPD2, RBM42, TST, DPP7, IGSF8, FAM47E-STBD1, HSPBP1, FURIN, R3HDM4, ANKRD30BL, CTBP1, APOE, MASP2, MRPL52, CENPB, SLC25A39, JUNB, CTSD, IRF2BP1, GPX4, COPE, MRPL55, ALKBH7, DVL1, CHPF, ASPDH
